Paper: PMC10077641
Source: Rummagene, which extracts columns of genes from supplementary tables. Genes are given as human symbols even where the study used another organism, and not in the table's order.

Column: 12864_2023_9256_MOESM1_ESM.docx-20-AK
Caption: Supplementary Material 1
Genes (8): AK1, AK2, AK3, AK4, AK5, AK6, AK7, AK8
